Source: Rummagene, which extracts columns of genes from supplementary tables. Genes are given as human symbols even where the study used another organism, and not in the table's order.

Genes (12): RPS18, FST, CTSK, SMAD3, BMP15, GDF9, SMAD2, SMAD5, SMAD1, CTSZ, CTSS, CTSB
Column: v1.xml-Table_1-Gene

Paper: PMC4407812
